Paper: PMC6881448
Gene lists read by software from the paper's tables and supplementary files (Rummagene). Names were converted to human gene symbols, whatever the organism studied; row order is not kept.

Column: 41598_2019_Article_53864.nxml--Official_Gene_Symbol
Caption: results of gene expression alterations were confirmed by real-time PCR for 7 genes including HIST1H**2**  Quantitative Real Time PCR (qRT-PCR) Validation of Microarray Data600 IU/d (N = 9)Fold ChangeMicroarrayHIST1H2BBTLR1CYP24A1LRRN3RPL3OCLMHBE1
Genes (6): LRRN3, HBE1, H2BC3, RPL3, CYP24A1, TLR1

Column: 41598_2019_53864_MOESM1_ESM.docx-0-Symbol
Caption: Differential expression analysis was performed using fold change >**1**  Supplementary Information
Genes (667): DOT1L, HAUS3, SFXN1, SYAP1, SARNP, TSPYL2, BCLAF1, VEGFA, PLAU, USP39, CD69, RLIG1, GTPBP1, RPS4Y1, NDUFV2, CREB3, BUD23, YARS1, ADM, TNF, CLP1, DUSP5, HSPA5, RWDD1, EXOSC9, ATAD2, NR4A3, RSRC2, PIWIL4, ZC3H7A, NLGN3, CCIN, TREM1, NFKBID, RPS15A, FOSL2, FKBP11, TIMM17A, GNA15, NRIP1, STX5, CD300LB, SH2D1A, PFKFB3, COPS2, ETV5, MCFD2, SAMSN1, ICOSLG, TOMM20, JMY, AMPD3, LRRC70, HIVEP1, FBRS, BRAP, PATL1, EIF1AY, HILPDA, YES1, PDE1B, HMGCS1, ZNF410, QRICH1, ETF1, C9orf78, ARL4A, MBIP, BZW1, EIF4A3, BIN3, KAT7, PSMD12, GABPB1, GET4, ZNF286A, RIPK2, H4C4, GORAB, RNMT, ZNF350, JMJD6, BRMS1, IKZF5, TOM1, WHAMM, RALGDS, MAFF, CCDC93, MAPKAPK2, DENND6A, ZDBF2, PRPS1, NOP2, POLE2, CHKA, GRPEL1, RAB34, MIF, GABARAPL1, UBE2J1, KLF10, TMEM167B, MGP, USPL1, H3C4, ARPC5L, TP53BP2, FCAR, SPRY1, TRIM61, LDLR, MIOS, H4C6, TBC1D7, WDR48, ZBTB10, TMEM39A, TFRC, OMG, RELB, DNAJC25, PI4K2A, GADD45G, LDHA, POLR3G, EIF2AK3, H2BC9, TAF13, TXNDC11, HIF1A, RAB1A, COXFA4L3, IFI44, SPINK1, RABGEF1, TRAF1, EEF1A1, BCL3, ZNF24, CNIH2, PLIN3, RFLNB, HBP1, CDR2, EAF1, KIR2DS4, KDM3A, TRAF3, DDX24, SNX9, STARD4, CDC42EP3, HNRNPL, HBS1L, CIRBP, MZT2A, DHX40, DHRS3, ANKHD1, MTFR2, ENSA, REL, RNF138, H4C5, SLC71A1, PHTF2, CCNL1, UQCRFS1, PLEK, CNOT8, ILKAP, PPP1R15A, ACAT2, CCT6B, ANKRD37, RILPL2, LY6G5B, CD80, LYRM2, DDAH1, DNAJB1, RBM3, UBE2A, CYLD, MNMIP1, BHLHE40, ARL8A, OSER1, SUPT6H, YOD1, GNG2, PRR7, ATG4D, OR56B1, KRTAP10-12, BTG3, TCEA3, CHMP2B, CYP2A13, SFPQ, EAPP, STK35, LCE1F, SAP30BP, ZFAND2A, NAPG, MRPL55, SRRM1, MAPK6, FLOT1, MCRIP2, IRF2BP2, SNIP1, ZNF326, HCAR3, HUS1B, APTX, U2AF1, DDIT4, ID2, SLC35G6, SRSF7, CDK5RAP1, BNIP1, H2BC3, LRP2BP, HNRNPC, FOXD4, H1-4, H4C2, PYROXD1, EDN1, H2BC14, EIF1, PPP1R16B, REC8, SINHCAF, NR1D2, FAU, CD300A, DNAJB9, PIK3IP1, FOSB, ARL5B, TP53BP1, ADNP2, FAM209A, RPL36, GPR84, ATP6V1F, SLC2A1, MED10, SNW1, HBEGF, KLRC2, CFL2, MTFP1, PTCD1, PLK2, PER1, MROH7, NGDN, SGTA, CXCL8, IRAK3, C1orf52, TRIP10, CCNH, PNN, ALG9, CREM, CWC25, SMU1, FHIP1A, ATG14, SNU13, TNIP1, CSNK1E, SQSTM1, MORF4L2, CCL3, OSM, ATP6V0C, KDM6A, SFN, ZC3H12A, TNNC1, ADPRM, SLC15A3, RANBP2, BMF, ADORA2A, OR2L3, TSC22D2, PLEKHM2, UNC119, FYTTD1, FAM76B, HSPA2, CXCL2, NFKBIA, GOLGB1, SLC7A5, SRRD, UAP1, SZRD1, ALG10B, SLC25A36, TFG, PMAIP1, R3HCC1L, MRPL22, RHEBL1, HSPA13, FAM169A, NINJ1, PPP3CC, LANCL2, CGRRF1, SUPT5H, RBM38, SPRY2, PYGM, PPIF, MFSD2A, TANK, MTMR14, ARHGDIA, PDIA3, ZNF639, TBC1D23, CENPC, SUPV3L1, MCEMP1, SELENOK, CXCL10, CSRNP1, TIPARP, CCDC59, SBDS, SMURF1, H1-1, KLHDC2, USP36, BEX5, RBM7, AZIN1, OVGP1, G0S2, EIF4H, CFAP45, PTS, PLCB3, ZNF687, H2BC13, CXorf65, PMS2, PLK3, DUSP10, DNAJC2, H4C16, CDK7, CHEK1, PIM3, DYNLT3, ANKDD1A, NFKBIE, RNF10, CIRSR, PNPLA8, PRG2, TEX29, HAUS2, OASL, MXI1, RNASEH1, LMNA, BCAS2, LSM7, RABGGTB, SLU7, ZNF571, POLR1F, RAB30, SESN2, PTBP2, LIMK2, SGTB, RELA, RHBDD2, ATP1B2, CKS2, RORA, UBXN6, CEP95, SKIL, GJB6, TNFSF8, CEBPG, ORM1, SEC14L2, DDIT3, ZRSR2, PGA5, WTAP, TNKS, GAB2, SIVA1, SLC3A2, THUMPD3, PARP6, ADAM9, PTTG1, RPL17, ZNF791, ATG2A, SPACDR, TCAF2, GRINA, PIK3R5, KLHL24, PBX4, NLRP3, CDK16, PHF1, RPL22L1, FAM32A, MEF2D, INSIG1, H3C1, RAE1, H2BC15, EZH2, DCP1A, OR4N4, GPAT4, HSPA9, DNAJC5, CD82, GPCPD1, UGT1A10, ZEB1, LEPROTL1, RBIS, IDI1, H2AC11, MORF4L1, IFT57, PHF5A, CIB1, NECAP1, NAP1L5, CDKN2D, ZNRD2, IFNG, DDX21, EMD, GPS2, SYTL3, RHOF, CDKN1A, PLAUR, MXRA8, XAB2, UBC, HSF2, NR4A2, NBN, ZNF821, GNG5, LMTK2, USP30, SRRT, TJAP1, ING2, GRK6, RPRD1B, CARD19, IMP4, ETS2, PLIN2, PSMD7, PVALB, C1orf54, EFCAB12, APOM, TRAF3IP2, PLEKHB2, NXT1, PHF20, MACO1, GSPT1, TIMM23, PTGES, PRXL2C, PABPC1L2A, SUCO, ZNF394, SYCE2, ZBTB21, DEDD2, STRAP, PPP1R15B, ORM2, H3C11, ASB8, NFKBIZ, RAB21, CTRL, UQCRC2, NAPA, GADD45B, RND1, RAB33A, ELL, SIK1, TRA2A, SDF2L1, H4C8, NXF1, NFKBIB, BUD31, H2AC21, SERTAD3, IL1R1, RPS3A, MED30, FNDC7, PGPEP1, H3C2, ELL2, SEC24A, MCOLN1, IL3RA, ALYREF, SORD, KIR3DL2, ICAM1, EZR, KRR1, FAM162A, HDIP1, MATR3, SLC36A4, PIGA, IFNL3, NR1D1, ARIH1, PIM2, SMCR8, DNTTIP2, B3GNT5, TMED6, SERTAD2, IRF1, NUP54, JUN, H1-0, SNAI1, TSR2, DNAJB11, BACH2, PIK3CA, CYP2A6, RAB5IF, POFUT2, SAMD8, SERTAD1, YTHDC1, RAB20, NFKB2, MYCBP, ZNF593, TICAM1, ZNF331, RASGEF1B, AKAP17A, ASAH2, CRY1, RHOH, FAM209B, ENC1, RPAIN, GGA1, BCL7B, SAR1A, IVNS1ABP, DCTN6, H4C3, CCRL2, SLC2A14, PEX39, CFAP20, NUDT11, NOP58, HYPK, IFITM10, H2AC17, MRPS15, COQ10B, BSDC1, CCNT1, SCML1, ECD, SUMO1, TNFAIP3, ZNF44, EIF1B, PELI1, CXCL16, VAMP2, CA4, SLC25A26, DDX39A, WBP11, POLB, AP1G1, CRTC2, MLF1, POMZP3, KLHL36, CSF1, DNMBP, MASTL, SNRPC, AKAP8, RPL13A, KCNRG, PPIG, CDC42, ZNF496, ARID5A, PCDHA5, KARS1, GZF1, CHD1, IRAK2, FAM168B, SC5D, RNF114, SF3B5, BID, UPB1, TBC1D15, FXR1, GGNBP2, RLF, IER3, IL1RN, TRA2B, RGS1, FNIP2, ISCU, ERMN, BEX2, CD83, C9orf153, ZNF165, NFKB1, RPL7A, SNAPC1, CFAP141, CHD2, PRR22, RNF19B, JOSD1
